Paper: PMC12222210 (part 1 of 5)
Source: Rummagene, which extracts columns of genes from supplementary tables. Genes are given as human symbols even where the study used another organism, and not in the table's order.

Column: Table_1.xlsx-S2a-Unnamed_7
Genes (420): ARB2A KCNJ3 AXDND1 EPHA7 KIF16B CGAS MSRB3 TMEM135 PIK3C2G MACROD2 FOXP2 BICC1 TRERF1 INPP4B ERC2 XPR1 BPIFC POC5 CDC73 ADAMTSL3 BAZ2B AKAP9 PLA1A C6orf58 HPSE2 SLC41A2 GALK2 DRC11 EXOC1 URI1 MACC1 NME7 SLC5A10 NCOA5 ORC5 PCDH17 HDAC9 RIMS2 DAAM1 SORBS2 DPP6 RHOH CDH2 REST RYR2 NDFIP2 CCDC7 EPDR1 IMMP2L TMTC2 ULK4 POT1 COL21A1 MGST1 AIMP1 GPR158 CAST PHACTR1 GPC6 NLGN1 USP15 LRFN5 MCTP1 CORO7 KCNC2 AQR CDH12 GRID2 SUPT3H CADPS NALF1 MRE11 SYCP1 FREM1 NOL4 GTF2E2 GUCY1A2 PHACTR2 RIC1 MDGA2 RALGPS2 ELP4 ZNF521 SKAP1 TRPC4 LRRC49 NCAM2 DSC3 FSTL5 CYP2B6 DENND1A VWDE MAPRE2 MLLT3 MYZAP SCAPER PIK3CA DDX52 TYW1 NEO1 UNC13C CCSER1 EIF2AK3 METAP1D MAP3K20 PHF14 AGBL3 TMEM59L GAS2L3 TRUB2 RNF103 STIM2 PRKD1 PTPRD MED13L DMXL2 GRIN3A CEP350 ZDHHC6 TJP1 CPS1 PIK3R1 SEMA3E E2F7 FARSB NFAT5 TPK1 PLD1 CUBN CD96 DLGAP1 PDS5B SERPINI2 RAP2A NKAIN2 RERGL PCDHA1 PRSS23 ASCC3 CHML RB1 ARID4A MTX2 GPC5 UNC5C EPHA3 COL9A1 RNF217 CNTN3 DNM3 ZYG11A CNIH3 SYDE2 PACRG C2orf76 TMEM65 ATXN10 CNEP1R1 AFG2A ASTN2 TTC6 MAN1A2 ABCA1 USH2A EYA3 CYP7B1 EYS REL AASS RBMS3 MARCHF1 TCF12 PRPF40A AGL ATE1 DIO2 HBD KCNH5 DACH1 FSTL4 SLC4A10 JAK2 TBC1D32 BBS7 SPRTN LMBR1 GRIP1 COL11A1 KCNH1 CDK14 VPS13B TJP2 TRIM40 CDKAL1 XPO4 NUP214 HSD17B4 TTLL11 PSMD14 ACSS3 PPARG ROBO1 STXBP5 ZNF98 PLA2G4A USP45 CNTNAP4 KTN1 ERBB4 EMCN BMPR2 STAG1 LPAR1 GOLGA4 MBD5 IPO11 DEPTOR COPS6 FBXL17 KCNT2 INTU ABCA4 FUBP3 GSK3B CSMD1 KATNAL1 PCDH10 CNTLN CXADR WDR72 ATRNL1 SLIT2 CHD9 BORCS5 IKZF2 EFNA5 PLCB1 ROR1 WRN AP3M1 PLXNA4 SPOCK3 NEGR1 SLC25A26 ADAM18 MALRD1 PAFAH1B1 ZFPM2 THRB GPATCH2 MINDY2 LAMA2 BICD1 IPO7 PMS2 MIPOL1 DPYD TANC2 SMARCAD1 TENM3 CCDC158 STRN3 RNF182 ZBTB20 DLG2 ARHGEF38 NDST4 ASB3 PLOD2 SEMA6D HSD17B12 CTNNA3 ZDHHC21 TMEM131 ELAVL3 TECRL VPS13A SLC30A9 ZNF644 TRAPPC9 MTHFD1L ENPP1 BNC2 NAV3 PPP4R2 DCDC1 TNFAIP6 GABRA2 DIAPH1 SLC40A1 ZNF292 CDC42BPA OR2A12 SLC35F3 DPH6 THSD4 RAB11B LRP1B AFP SPAG16 TNKS ZPLD1 MPDZ PCDH15 TRPS1 PAG1 FBXO11 ASXL3 CFAP54 SPCS2 CFAP95 ARHGEF12 NF1 TMEM33 CDH18 NNT STX11 MAP2K5 MAML2 PRKACB TXNDC8 SPO11 ARHGAP15 LSAMP ZNF148 MUSK SLCO1C1 CLDN16 STX7 BRCA1 IL1RAP LGR4 ANGPT1 SNORC LMBRD2 GPBP1 RBBP8 DTNA ZFAND6 TASOR2 AFF1 NRG3 FCHO2 AP3B1 SPHK1 PRKG1 OSTF1 LRAT PICALM GPHN WDR49 PTPRQ DMAC1 ZNF804B MIDN VMP1 RNF19A CAND2 TMX4 LEKR1 LHPP ATL3 NMNAT3 ARMC3 TMTC1 OR52L1 IFI16 CMTM6 CNTN5 HECW1 RNF115 PPP1R1C IPO8 ZNF804A FMN1 NELL1 FHIT FSD1L PRR16 P2RY12 PLCH1 DCLK1 QSER1 PJA2 COL5A2 EPM2A REV1 SLC35F1 PTGS2 SULF1 ZNF385B AP1S3 CWF19L2 CNTNAP2 ACBD6 ERCC1 DYNC2H1 ARPP21 ACTG2 GRM1 NAALADL2 USP47 GRIK2 SOX5 SLC25A40 NR3C1 ROBO2 TCERG1 SCAF8 STK3 PCDH9 SPINK5 CCDC171 ANKRD7 TRPM7 TBC1D19 OR5V1 CEP55 PCED1B PTPRT

Column: Table_1.xlsx-S2a-Unnamed_9
Genes (108): PLOD2 CAPRIN2 SMYD5 PRPF40A RALGPS2 P2RY12 TRPM7 INSL6 COCH CYP7B1 PPM1N RPGRIP1L LSM8 COPS6 PCDHA4 ANGPTL1 POC5 ATM ANKRD7 SLC41A2 USP45 QSER1 SUPT3H STIM2 TMEM65 MRE11 LGR4 GASK1B TMX4 SLC25A26 INTU MRPL17 UFL1 LMBR1 EXOSC9 DPH6 PDCD10 EXOC1 TRERF1 SNX11 RPS6KB1 CFH HSD17B4 MPDZ LHPP RELL2 TYW1 CAVIN1 SCAPER ATXN10 COQ4 SLCO1C1 NOB1 ATL3 SLC5A4 BMPR2 CEP55 CYB561 CHML UBA6 SRGAP2C FARSB CLDN16 GPR156 ZYG11B COA1 PCED1B PIP4K2A ITGA9 NUDT6 HEATR3 GABRG1 TSPAN2 TNKS METAP1D PPP4R2 IFI16 SPRTN MLLT3 SNORC FCRL5 PSCA SPINK5 TCF12 UBXN2B PMS2 HBG1 PTGS2 TJP1 TLCD5 AFG1L LMBRD2 CNIH3 ADK IMMP2L CCDC158 SKOR1 VAT1 TMEM38B FSD1L C2orf76 ZDHHC21 NME7 LAMC2 ADRA1A ANGPTL4 LY86 PCDHA3

Column: Table_1.xlsx-S2b-Unnamed_1
Genes (586): PDS5B ACBD6 SPRED1 EFNA5 GALK2 RIMS2 CNEP1R1 HSD17B2 COL11A1 TNIP3 TRIM31 CDKAL1 ZDHHC6 SMURF2 NRG3 CNIH3 SPHK1 SLC25A40 C6orf58 CFH CYP2B6 ZNF644 FAT4 WDR35 MAP2K5 SMARCAD1 NAV3 P2RY12 ALCAM LRP1B TSPAN8 KLHL1 EXT1 CEP55 FSCB NR3C1 LAMA2 ZYG11B VMP1 MAN1A1 DAAM1 EPHA3 EPHA7 ARHGAP42 IKZF2 CLEC14A CNTNAP4 AGBL3 SEMA3C GPR85 PCDHA1 REL TRERF1 DNM3 NDST4 TMX4 CFAP95 ZNF292 UHMK1 CMTM6 GPHN THRB ZWINT MBD5 NNT SEMA7A NAALADL2 QSER1 GSK3B CYGB KTN1 PLCL1 AKAP9 NOB1 HBG1 MYZAP PLD1 LPAR1 ORC5 DIO2 GAS2L3 PCDH15 CEP350 KCNH5 CYB561 OR52L1 PRMT6 INSL6 PSMD14 CNTN5 FOXI2 ZNF804B SLC40A1 ATRNL1 OR2L13 PDCD10 NUP214 GRAMD2B CFAP54 PLCB1 KCNH1 TRPC4 FRZB PLOD2 NLGN1 RPS6KB1 NEO1 UBA6 RPGRIP1L BNC2 EOMES UBXN2B SSTR1 SLC8A1 PTPRD MACC1 GABRG1 ICA1 TRAPPC9 FARSB GAD1 RBMS3 COPS6 HNMT SYCP1 PSCA MTTP BRCA1 GPC6 STX7 SULF1 COL5A2 TCF12 DSC3 RELL2 GRM1 EMCN SEL1L3 NR2F2 ADAMTSL3 ENPP1 NFAT5 MED13L ANGPTL4 SNX11 COL12A1 WRN HGF COL21A1 PRKD1 HDAC9 RAB11B TJP1 MLLT3 REV1 PIWIL1 STK32A CCSER1 HSD17B12 CCDC171 ADH6 ZDHHC21 SKOR1 NOVA1 CCDC102B ADK MIDN TBC1D32 CSMD1 TAAR2 DYNC2H1 PJA2 ITGA1 DENND1A PIK3CA ADAM18 PHACTR1 ARHGEF12 MACROD2 GBE1 ATM SLC35F3 CRIM1 TRPM7 IPO8 MMP20 CAST EYA3 MPDZ UFL1 ABCA4 ASXL3 SCAPER ZNF280D PLA1A DSEL GTF2E2 RNF182 BCHE DCDC1 LEKR1 RPL10L LSAMP EXOC1 USP45 INPP4B STXBP5 PRKACB VPS13A VAT1 PAG1 CWC22 LMBR1 CHD9 IMMP2L PRKG1 PMS2 DTNA NF1 ACO1 AGL TMEM131 ITSN1 CNTNAP2 ERBB4 ERC2 DMXL2 CDH12 SLITRK1 DPYD CCDC158 CAND2 NKAIN2 MMS22L BPIFC PRR13 BPTF GRID2 ELAVL3 AASS SUGCT SPATA4 ANGPT1 TOM1L1 MINDY2 TMTC2 RARRES2 TMEM38B AP1S3 EPM2A NMNAT3 GABRB2 TSPAN2 TXNDC8 BAZ2B KCNT2 NALF1 TBC1D19 MAP3K20 AFP LHPP CWF19L2 TMEM59L BORCS5 TRPS1 SKAP1 ABCA1 COA1 GABRA2 ATXN10 ASCC3 SLC38A11 ROR1 ARB2A SPCS2 FBXL17 FMN1 PCDH18 CAPRIN2 COCH TTC6 DDX52 PHACTR2 VWDE EIF2AK3 ASTN2 SRGAP2C BACH2 DCLK1 FSTL4 SLC30A9 ZFAND6 CNTLN CCN2 MUSK BBS7 GOLGA4 PIK3C2G ELP4 HECW1 ANGPTL1 RNF115 FSD1L GPR158 ZNF521 RNF19A XPR1 AFF1 GPC5 SLC5A4 CEP120 LRRC49 SLC35F1 GUCY1A2 ANK2 RERGL PLCH1 PPARG RNF217 TMEM135 USP15 RAP2A SCAF8 SPRTN CENPW CTNNA3 PACRG RALGPS2 INTU TOX3 DIAPH1 MDGA2 ATL3 ZNF385B PICALM DPH6 ITGA9 XPO4 MTX2 KLF14 SLC35F4 BICD1 CD34 AFG2A FIGN JAK2 TECRL IFI16 FOXP2 ACSS3 PPM1N METAP1D STRA8 FCRL5 CORO7 LMBRD2 UMAD1 SLITRK6 PTPRQ EYS TJP2 FNIP1 SUPT3H EXOSC9 SDK1 SERPINI2 RGS18 SNORC ZYG11A STIM2 CDH8 AFG1L CALCRL ROBO1 PRR16 MC4R HEATR3 TCERG1 ASB3 MIPOL1 ETAA1 FSTL5 SOX5 SPINK5 TENM3 NDFIP2 FHIT ICOS MCTP1 GRIP1 MSRB3 BICC1 HEXIM1 ARID4A PRSS23 CDC42BPA ADRA1A SEMA6D URI1 DMAC1 PIK3R1 STK3 POT1 HSD17B4 DRC11 REST ACTG2 CXADR NAF1 RNF103 ARHGEF38 CUBN PLXNA4 FBXO11 PHF14 MANEA ERCC1 C4orf33 CDH18 ARPP21 PDGFC USH2A NUDT6 AXDND1 SPATA13 AP3B1 FREM1 CAVIN1 NEDD9 OR2A12 ZDHHC4 POC5 PTPRT CHML PAFAH1B1 GRIN3A LGR4 PTGS2 DLG2 EDN1 NOL4 COQ4 ZNF98 KATNAL1 HPSE2 RBBP8 PPP1R1C GPR156 CD96 FUBP3 EDEM1 VPS13B TRUB2 GPBP1 STRN3 ZBTB20 PIP4K2A IL1RAP DACH1 RBMX NSUN3 PRPF40A OSTF1 LRFN5 CIMIP1 EPDR1 STAG1 SYDE2 SEMA3E TPK1 TMTC1 UNC5C THSD4 SLIT2 CALB1 OR5V1 TTLL11 TYW1 SLC5A10 SMYD5 HBD IPO7 ZFPM2 RHOH PLA2G4A CADPS LSM8 ROBO2 SPAG9 ULK4 TNKS BMPR2 FMO2 KCNC2 LAMC2 MAPRE2 SLC41A2 E2F7 C2orf76 PRSS37 FRMD6 RB1 PCDHA4 CYP7B1 LY86 COL9A1 IPO11 WDR72 KCNMB2 ANKRD7 SPAG16 CDH2 RIC1 CNTN3 MYT1L NCOA5 ZPLD1 ATE1 DEPTOR PPP4R2 GRIK2 MRE11 CDC73 MAN1A2 ZNF804A TASOR2 NEGR1 SORBS2 PCDHA3 PCDH17 UNC13C USP47 ZNF148 MGST1 MAML2 ARHGAP15 ARMC3 MALRD1 TLCD5 AQR TNFAIP6 SPO11 AP3M1 CPS1 DPP6 NELL1 FAM135B SLC25A26 SPOCK3 GAD2 CCDC7 NCAM2 CLDN16 KCNJ3 PCDH9 TMEM33 SLC17A6 WDR49 KIF16B OR4L1 SLC4A10 SLCO1C1 LRAT DLGAP1 CRYBG1 SLC7A11 CADM2 CDK14 FCHO2 PCDH10 GPATCH2 NME7 TRIM40 TANC2 AIMP1 FOCAD STX11 PCED1B HNF4G MTHFD1L TMEM65 TMEM74 COPB2 MRPL17 CGAS RYR2

Column: Table_1.xlsx-S2b-Unnamed_3; Table_1.xlsx-S2b-Unnamed_14
Genes (562): RNF19A ANGPTL4 IPO11 SLC40A1 TMEM131 FUBP3 METAP1D ANKRD7 C2orf76 KCNJ3 HBD ULK4 NSUN3 PDCD10 CAST KATNAL1 ZDHHC21 UNC13C PRSS37 RBMS3 MTTP GRID2 PDS5B COL11A1 AP3M1 NOB1 FOCAD LRRC49 BACH2 LRP1B ATL3 PTPRQ NOVA1 ARHGEF38 SKAP1 GAD1 ABCA1 DCDC1 USP15 CNIH3 ZNF98 ARPP21 SLC35F3 CPS1 ANK2 KLF14 ZNF804A FSCB TRUB2 SYCP1 TOX3 GUCY1A2 NFAT5 CWF19L2 SKOR1 CYGB RNF115 PTPRT DIAPH1 BMPR2 AFG2A MLLT3 DSC3 GPR158 PJA2 MANEA SPCS2 TBC1D32 PHF14 CENPW BCHE CNTN3 GSK3B ZWINT AP3B1 CYP7B1 ENPP1 FOXI2 PRMT6 DPYD PMS2 ZNF644 LPAR1 GPR85 CCDC171 GRIP1 CUBN MED13L FBXL17 NLGN1 SPAG16 UMAD1 TNIP3 MC4R USP45 NAF1 RALGPS2 TENM3 SUGCT RAP2A PIK3C2G CNTNAP4 SLITRK6 EDN1 TMEM59L CDH2 COPB2 HSD17B4 PLCH1 SMYD5 DYNC2H1 RGS18 NALF1 MACC1 GABRA2 ZDHHC6 CLEC14A ITSN1 AFP UHMK1 SLC25A40 BRCA1 FMN1 MRE11 CLDN16 FIGN EXOC1 SEMA6D ABCA4 PRR16 FARSB ASCC3 SPAG9 GRIK2 CHD9 KIF16B MAP3K20 COQ4 PLOD2 CEP55 CADPS CDK14 DLG2 ZBTB20 MAPRE2 NRG3 TMEM135 SCAF8 VPS13B SEL1L3 DEPTOR GPC5 CEP120 WDR49 PTGS2 MTX2 FSD1L SEMA3E STX7 C6orf58 PRKACB ATM DAAM1 TRPS1 AGBL3 PLA2G4A PIP4K2A SLIT2 FREM1 GAD2 GOLGA4 CFAP95 STK32A XPO4 RAB11B RNF103 NUP214 NCAM2 UBA6 RB1 PICALM TRERF1 ITGA9 LMBR1 LRFN5 ORC5 ASTN2 RNF217 CALB1 EYS TRPM7 ZNF521 TMEM38B SLC17A6 CCDC158 ROBO1 ZYG11B PIWIL1 CGAS TMEM33 TRPC4 PRPF40A AIMP1 CDH8 E2F7 STIM2 CALCRL WDR35 MUSK THSD4 CWC22 LSM8 LAMA2 REL MAML2 CDKAL1 MMS22L ADH6 DIO2 LSAMP NF1 IFI16 TJP2 SPATA4 FCHO2 PAG1 STXBP5 TSPAN8 LEKR1 ARHGEF12 TTC6 OR52L1 SLCO1C1 ERBB4 SCAPER COL21A1 MTHFD1L RELL2 AXDND1 SLC8A1 GPATCH2 DTNA NEO1 TASOR2 INTU SLC35F4 TOM1L1 EXOSC9 NME7 EIF2AK3 TXNDC8 GRIN3A MAP2K5 KLHL1 COL5A2 ICOS CAVIN1 ARHGAP15 SDK1 MGST1 INSL6 PCDH10 ADRA1A RPGRIP1L TRAPPC9 BICD1 PIK3R1 KCNC2 FAT4 ZFAND6 SPINK5 ZNF292 PLXNA4 NAALADL2 ATXN10 MRPL17 PLD1 ANGPTL1 SLC38A11 DPH6 ZFPM2 SLC4A10 NOL4 P2RY12 ZDHHC4 BAZ2B SLC41A2 CCDC102B PPP1R1C FNIP1 DMAC1 FCRL5 HBG1 LAMC2 ACTG2 ARB2A TMTC2 ROBO2 PCDH18 CDH12 TNKS ALCAM AASS STAG1 FHIT QSER1 UFL1 CADM2 GPHN ASXL3 COPS6 ZNF804B RARRES2 MINDY2 NKAIN2 HDAC9 MPDZ THRB KCNT2 ZYG11A CCN2 RYR2 EXT1 HEXIM1 BBS7 PPM1N CCSER1 ZNF148 ACBD6 SMARCAD1 ATRNL1 LHPP CNTN5 ARID4A FOXP2 ACSS3 IL1RAP SPOCK3 KTN1 PCDHA4 SPO11 NR3C1 HSD17B12 TTLL11 KCNH5 TMTC1 CHML VAT1 PPP4R2 UBXN2B FSTL4 EPDR1 PCDHA1 ERC2 TMEM74 BICC1 COL9A1 EPHA7 TMX4 OSTF1 MACROD2 PPARG UNC5C LRAT HEATR3 TCF12 OR4L1 NDFIP2 AKAP9 SLC7A11 SLC30A9 CCDC7 PCDH9 RPS6KB1 STRN3 AP1S3 SPRED1 CD96 EPM2A SNORC GRM1 STK3 SPHK1 COA1 PCDHA3 BPTF SORBS2 VWDE PHACTR1 INPP4B GTF2E2 MIDN DENND1A PDGFC CDH18 GPBP1 PACRG SULF1 NDST4 SYDE2 DMXL2 FSTL5 PLCB1 FMO2 USP47 IPO7 MMP20 DRC11 STX11 ARHGAP42 CIMIP1 IKZF2 SLC35F1 EPHA3 TPK1 LGR4 MAN1A2 TCERG1 PIK3CA REV1 MYZAP GPR156 SPRTN SERPINI2 EDEM1 ELP4 GAS2L3 CAPRIN2 CFH CNTLN SUPT3H DCLK1 SSTR1 SNX11 ADAMTSL3 TECRL MALRD1 USH2A PHACTR2 CEP350 NR2F2 POC5 RIMS2 ICA1 NEGR1 TMEM65 CYP2B6 SMURF2 SLC5A4 CNEP1R1 RPL10L C4orf33 MDGA2 PRSS23 ERCC1 DPP6 IPO8 ELAVL3 GBE1 GABRG1 HGF ITGA1 CMTM6 POT1 AQR DLGAP1 TAAR2 TYW1 MCTP1 DNM3 PRR13 VMP1 CRYBG1 COCH TSPAN2 ANGPT1 RBBP8 EYA3 DACH1 PLCL1 CXADR TBC1D19 JAK2 IMMP2L VPS13A FRZB PSCA EFNA5 TANC2 ADK RHOH STRA8 CYB561 GALK2 RERGL OR2L13 WRN FRMD6 HNMT HNF4G CDC73 FBXO11 TNFAIP6 CDC42BPA AFF1 SOX5 GABRB2 SEMA3C PCED1B REST EMCN CD34 KCNH1 ZPLD1 PRKD1 ROR1 BNC2 NAV3 PSMD14 NCOA5 ZNF385B PCDH17 CFAP54 WDR72 CTNNA3 PRKG1 CSMD1 MAN1A1 LY86 NUDT6 MIPOL1 KCNMB2 NNT SRGAP2C RNF182 XPR1 CAND2 NELL1 MBD5 PAFAH1B1 PLA1A BPIFC URI1 ETAA1 HPSE2 AGL ARMC3 NEDD9 NMNAT3 MYT1L PCDH15 COL12A1 ACO1 SPATA13 MSRB3 LMBRD2 GPC6 RIC1 ATE1 HECW1 SLITRK1 SLC5A10

Column: Table_1.xlsx-S2b-Unnamed_12
Genes (583): TECRL GAD2 E2F7 ZNF804B PJA2 KCNJ3 HBD PIK3R1 RARRES2 SMYD5 ARID4A DLG2 RIC1 TMTC1 ATE1 OR4L1 HSD17B2 SLC8A1 OR5V1 DIO2 GRM1 NRG3 ANGPT1 ARPP21 SKOR1 STX7 ARHGAP15 RHOH VWDE TRPM7 WDR35 NF1 LRP1B CCDC102B PICALM TRPC4 DCLK1 PCDH15 UNC5C MALRD1 PDS5B NLGN1 GSK3B PLCL1 POT1 WDR49 TMTC2 UBA6 LRAT XPR1 SUGCT RPL10L GRIP1 LRRC49 SDK1 HSD17B12 ZNF521 COQ4 BNC2 NEO1 SLC5A10 BICD1 VPS13B CDC42BPA NR2F2 DAAM1 STK3 CLDN16 SMURF2 PAG1 WRN ITGA9 SLC25A40 TBC1D19 ELAVL3 POC5 TOM1L1 IPO7 CEP120 BAZ2B SPCS2 PPM1N CDK14 COL5A2 NR3C1 WDR72 USH2A ZFPM2 RBBP8 NALF1 PTGS2 SLC40A1 HEATR3 ASTN2 NUP214 RPGRIP1L PPARG TMEM38B GTF2E2 PHACTR2 PLCH1 FMN1 PCDH18 GABRG1 PPP4R2 ORC5 TMEM74 CCSER1 INTU ZDHHC6 CFH SYCP1 STK32A EDN1 HEXIM1 SLC35F1 CDH2 AASS NDST4 MGST1 SUPT3H ARHGEF12 TANC2 TMX4 SKAP1 PTPRQ DRC11 PRSS23 MLLT3 NFAT5 ACSS3 UNC13C CCN2 RIMS2 STIM2 NCAM2 FOCAD SPRTN TYW1 TBC1D32 SEMA6D GPR85 MAN1A2 PRKD1 CCDC7 SPO11 MTHFD1L LPAR1 EPM2A MAML2 MTX2 TAAR2 ANGPTL1 GALK2 LGR4 CCDC158 ZDHHC21 CNTN3 BPTF DPH6 HNMT LAMC2 ZFAND6 PLD1 PAFAH1B1 CD96 AXDND1 PRR16 ADK LHPP DENND1A EXOSC9 TMEM65 SLC7A11 DMXL2 SPRED1 RNF19A ATL3 STRA8 ZBTB20 TMEM33 COPS6 BICC1 ACBD6 CPS1 CAND2 PLXNA4 GRID2 GOLGA4 MCTP1 EOMES ALCAM PPP1R1C CRYBG1 RNF182 TXNDC8 PMS2 AFG2A CYGB CCDC171 GPATCH2 ADAM18 FAT4 MTTP CFAP95 NME7 OR2A12 HECW1 ARHGEF38 TLCD5 CFAP54 SULF1 CNIH3 ULK4 TRAPPC9 STRN3 COA1 TRIM40 CALB1 MMP20 NEDD9 ZNF385B DPYD MIPOL1 DDX52 DMAC1 ACTG2 ZNF644 ZDHHC4 SLITRK1 SEL1L3 GAS2L3 FNIP1 MANEA ABCA4 COL9A1 BACH2 RERGL CNTNAP4 RYR2 TENM3 VAT1 GRIN3A KTN1 KCNC2 KLHL1 NAALADL2 FUBP3 DSC3 LMBR1 SLC41A2 ETAA1 TMEM131 NAV3 MSRB3 C6orf58 CDH8 EPHA7 ADH6 DACH1 TASOR2 RNF115 EIF2AK3 NUDT6 ITGA1 FBXO11 ABCA1 ADRA1A PRMT6 RB1 AP1S3 ROBO2 CYP2B6 NMNAT3 ROR1 HPSE2 RAP2A CSMD1 PRPF40A FRMD6 STX11 PIK3CA CIMIP1 C2orf76 BCHE BBS7 EPDR1 EXT1 CMTM6 FAM135B FHIT AKAP9 AGL SORBS2 ADAMTSL3 DYNC2H1 UBXN2B RAB11B REL MED13L CYB561 SLIT2 MYZAP GABRB2 PRKACB TRIM31 EXOC1 PTPRT CNTN5 CWF19L2 CDC73 RGS18 IPO11 USP15 SLC30A9 FCHO2 RNF217 ZNF148 SPHK1 ARMC3 PHACTR1 HSD17B4 EYS SEMA3C BPIFC ENPP1 HBG1 GPBP1 TCF12 ACO1 COL12A1 CNTNAP2 GAD1 SOX5 FMO2 EYA3 ANKRD7 PCED1B CALCRL GPC6 PCDHA4 MRPL17 INSL6 EDEM1 SNORC OR2L13 ATRNL1 URI1 SLC17A6 ZPLD1 TMEM59L GBE1 CD34 RBMS3 SPOCK3 NOL4 OSTF1 CADM2 MUSK CORO7 UFL1 GPR158 PHF14 LAMA2 PIWIL1 NKAIN2 TNIP3 BORCS5 LSM8 RNF103 GPR156 CDH12 SLC35F3 TSPAN2 MACROD2 NNT COCH COL11A1 GABRA2 KCNH1 SPAG16 HDAC9 GUCY1A2 MACC1 PRKG1 TJP1 CHML MPDZ CAPRIN2 CYP7B1 ERCC1 ERC2 TTC6 SERPINI2 CLEC14A FSTL4 FCRL5 CEP350 AQR SLITRK6 IMMP2L SMARCAD1 TTLL11 STAG1 ARB2A CDH18 MAP3K20 TRERF1 KCNH5 TJP2 MAP2K5 NAF1 PCDH10 JAK2 ASXL3 MIDN SNX11 ZNF280D ICA1 PSMD14 C4orf33 INPP4B IPO8 CADPS AP3B1 USP45 PSCA REV1 SCAF8 DPP6 SLCO1C1 NDFIP2 QSER1 SPINK5 MAPRE2 MDGA2 CXADR GRIK2 LRFN5 VPS13A ANGPTL4 KCNT2 UHMK1 FSD1L TCERG1 IKZF2 CUBN MRE11 FOXP2 ERBB4 ZNF292 NOB1 MC4R NCOA5 ANK2 ITSN1 PDGFC BRCA1 ROBO1 ICOS GPC5 PCDH17 EFNA5 CGAS CTNNA3 RELL2 CHD9 USP47 HNF4G IL1RAP CWC22 TRUB2 PRSS37 PLOD2 AGBL3 FARSB NELL1 CRIM1 PCDHA1 LEKR1 METAP1D NEGR1 ARHGAP42 ATM DTNA FREM1 SLC25A26 PTPRD EPHA3 PDCD10 PLA1A FBXL17 KLF14 CNEP1R1 TPK1 ZNF804A TNKS RALGPS2 DLGAP1 PCDHA3 DIAPH1 THRB XPO4 CDKAL1 REST ASCC3 NOVA1 STXBP5 AIMP1 HGF BMPR2 FOXI2 DSEL P2RY12 SSTR1 PIP4K2A COL21A1 SCAPER SEMA7A SPATA13 DCDC1 TNFAIP6 SLC4A10 ZYG11B RPS6KB1 SLC38A11 KCNMB2 SRGAP2C ELP4 MINDY2 GPHN PLCB1 CNTLN COPB2 AFP SPATA4 LY86 PRR13 SLC5A4 ASB3 SEMA3E PIK3C2G THSD4 MAN1A1 MBD5 SPAG9 MYT1L ZWINT CEP55 CAVIN1 IFI16 ZNF98 LSAMP LMBRD2 ZYG11A CENPW FSCB DNM3 UMAD1 DEPTOR EMCN PCDH9 FIGN PLA2G4A KIF16B TMEM135 FRZB AFF1 AP3M1 ATXN10 NSUN3 TOX3 FSTL5 TSPAN8 VMP1 CAST SYDE2 OR52L1 KATNAL1 MMS22L PACRG TRPS1 SLC35F4

Column: Table_1.xlsx-S8-Unnamed_1
Genes (990): ICE2 ZNF778 ZNF532 MYOD1 AHRR ZNF623 GATAD1 RBPJ HCFC1 RBP2 HDAC2 ZNF644 RFX1 SUZ12 ZNF524 FOXK2 CD74 MEF2C KDM5A HIF3A SKIL ZNF189 RUNX1T1 NFIB ZNF519 BRF2 ZNF76 ZNF410 ELF3 ZNF12 ZNF764 LDB1 RUNX1 TRIM25 ZBTB24 IRF9 FOXO1 ARID4B WT1 ZNF8 RUNX2 ZNF280D ZNF184 KMT2A SFPQ NOTCH1 NFKB1 ZNF311 KLF6 KLF16 ZFP42 KLF7 BNC2 ZNF513 NFATC2 TOP1 ZBTB16 CDK7 PREB MYC U2AF1 DRAP1 PRKDC NR2F2 NELFA ZNF207 ZNF24 ZNF467 ZNF791 ZNF41 ZNF395 ZNF547 ATF2 CARM1 KLF8 ZNF736 ZNF232 NSD2 SPIB STAT3 CAVIN1 RORC HAND2 GRHL2 FOXM1 DEK KAT2B MNX1 HINFP ZNF273 PHF21A PAF1 L3MBTL2 FOXP2 ZBTB14 CLOCK HDAC8 BRD7 ZFP69B TFAP4 TBX2 MPHOSPH8 BCL6B JUN ZNF260 PCBP2 PDX1 MEF2B HNRNPK E2F5 STAT2 ZSCAN23 TCF25 NBN SNIP1 PBX1 CBX4 MEF2A ZFP64 MRTFA ZNF579 GLIS3 ZNF445 YY1 SOX11 NCOA1 KDM4C REST ZNF510 NFE2L1 SRSF9 HDAC6 KLF1 VEZF1 SCRT1 ZNF585B SP7 DIDO1 TFDP2 SIX2 GFI1 PLAG1 ZNF561 IRF3 KLF3 ZNF18 TET2 ZFP37 ZNF141 NCOR1 DMAP1 HNF1A ZNF366 NCOR2 CDK8 YY2 ZNF660 AR DDX20 FOSB NFIX NRIP1 IKZF2 POU3F1 MLLT3 ZNF391 MLX DACH1 MAML3 E2F7 FOSL1 DEAF1 PAX7 ZSCAN2 ZNF512 ARID1B RFX5 FOXL2 ZBTB48 ZBTB12 CBLL2 RORB ASH2L FOXK1 KMT2B CCNT2 USP7 KDM1A REPIN1 ZNF785 GATAD2A PCBP1 NCAPH2 ZNF436 ZNF674 PCGF1 ZNF629 NFIC ZNF610 GSPT2 TP73 GLI2 ATF7 MXI1 MCM7 TBX3 SOX10 SREBF1 SREBF2 GATA2 ZNF750 ZNF423 ZBED1 SOX13 KDM6B MEIS2 TBP ESR2 NR5A2 ZC3H11A BRD1 BACH1 INTS11 MORC2 ZNF202 BMPR1A SOX3 ZNF28 ZSCAN18 XRCC5 ZNF596 ZBTB42 OTX2 SPI1 ZFX MSX2 BATF SRSF4 ZFP36 ZNF329 MAFB ZNF680 SALL2 SRC SUPT5H HBP1 GMEB2 MYOCD ZNF224 ZNF283 ZNF441 TAF9B ZNF792 SOX6 OVOL1 ESRRG PBX3 EP300 ZNF506 FOXO3 SIN3A MED1 CDKN1B ZNF157 ZBTB44 ZNF550 ZMYND8 ZNF770 ZSCAN5C MAZ NFYA FIP1L1 CEBPZ TARDBP TBX18 CREB1 HNRNPL MTF2 MYOG PRDM4 ZNF652 ZNF675 GTF2F1 ZNF560 JDP2 ZNF597 NFAT5 PAXIP1 RB1 ERG ZNF19 GTF2A2 NR4A1 FUS BCOR HSF2 ZNF30 ZNF440 ZNF786 HIVEP1 RYBP YBX1 ZNF563 ZNF320 ARID2 ZNF429 CREB3L1 ZNF677 SP140L ZBTB6 ZNF433 ESRRA TAF15 RXRA ZNF592 ZNF142 SAFB ZNF425 HNRNPLL SIX1 ZGPAT MYCN PAX5 ZBTB10 ETS1 ZNF263 ZBED4 SATB1 ERF NANOG MED25 SNAPC1 E2F3 TFE3 ZNF394 SND1 RBM39 NR2C1 SMARCA2 EBF3 ZNF257 TCF21 ZBTB8A BMAL1 PHF8 BCL6 PAX8 KLF14 CEBPA NME2 MTA2 GLIS1 SMARCC1 MEIS1 TCF3 ZIM3 MAML1 ZNF223 RBAK EZH1 STAT5B ZNF664 TERF1 ASXL1 ATRX ZIC5 BHLHE40 NFE2 RBBP4 E2F8 MXD4 DNMT3B ZNF175 ZNF609 KLF15 TOX2 CDK9 FEZF1 NFATC3 BCL11B HDGF PRDM14 RARA THAP11 FOXA2 ZNF143 NEUROG2 SP1 ZNF737 CBX5 ZNF133 PITX3 ZNF84 RBM25 IRF2 IRF2BP2 GATA3 BRD2 SUPT16H HOXC6 CREB3 KLF12 FOXA1 HES1 CBFA2T3 SNAI2 STAG1 NCOA2 GTF3C5 REL MAX PHOX2B HNF4G FLI1 GPS2 HEXIM1 ZNF350 ZNF549 ZNF707 CCAR2 POU4F2 PTBP1 CXXC4 TSHZ1 ZNF555 SRF SKI SPDEF ZNF337 MAF1 DPF1 HMGN3 GATA1 CHAMP1 TFDP1 USF1 GFI1B CDK2 ZNF528 EHF NUTM1 HMBOX1 HHEX TRIM28 MYNN TOP2A ZNF3 ZNF830 EBF1 HOXB8 NCBP1 HSF1 ZNF92 PCGF2 ZNF558 ZNF605 POU2F2 L3MBTL4 IKZF3 ETV4 ZNF577 ZNF10 ZFP3 ZNF692 GRHL1 TSHZ2 ZNF276 DDX5 ARRB1 PPARA CREBBP TCF4 TBL1X RBBP5 JMJD6 SAP30 TRPS1 GLYR1 PBX2 ZEB2 SP4 PATZ1 ZNF300 CDX2 RELB HOXA3 CC2D1A USF2 FOXJ3 HNRNPH1 NR3C1 ZNF444 ZNF485 MBD1 ZHX2 ILF3 IRF5 STAG2 GABPB1 CBFA2T2 ZNF407 SMARCA4 HCFC1R1 SETX SP3 MNT ZBTB5 ZC3H8 HMGA1 MBD3 BMI1 ZBED2 NAB2 ZHX1 ZNF534 SAFB2 SP2 ZKSCAN8 ARID3A SIRT6 SP5 HIF1A HNRNPC ZNF574 CHD8 ZEB1 ADNP MBD4 MYB BCL3 SOX2 ZNF711 ZKSCAN5 ASCL1 EED NFRKB PHB2 RELA BATF3 OSR2 ZNF507 MYF5 NOTCH3 PARP1 KMT2D LEF1 CHD4 KDM4A SMAD4 TP53 SOX21 MEF2D THAP1 IKZF1 ELK4 ZSCAN4 PHIP ZNF768 SNRNP70 ZNF322 ZNF624 ZNF584 NFIL3 ZIC2 ZSCAN31 FOS ZKSCAN2 ZNF282 RCOR1 RUVBL2 MAFG CEBPB MAF NKX2-5 ZNF800 GMEB1 ZZZ3 THRAP3 FOXF2 ZNF35 ZNF700 TBX21 BICRA ATXN7L3 ZNF687 ZNF479 SUPT6H ZNF165 ZNF766 MAFF ZBTB40 ARID5B ZNF843 CTBP1 ZNF317 NKX3-1 ASH1L ELL2 KLF13 NIPBL ONECUT1 PHF20 NFIA ZNF654 ZNF496 JMJD1C KLF9 KDM3A APC MCRS1 SHOX2 ZNF182 PHF5A TRIM22 PPARG PRDM12 ZKSCAN1 ZNF667 ZNF384 NEUROD1 GLI4 GATA6 YY1AP1 ZNF776 CBFB LMO2 INSM2 RFX3 MIER1 SETDB1 TAF7 AATF ETV6 PRDM15 ZFP28 NELFE ZNF816 ZNF318 SMC1A ZNF274 ZNF397 LYL1 NFYC ZNF343 CTCFL NR2F6 MLLT1 CERS6 ATOH8 ZNF83 SIN3B ZNF585A SMARCA5 ZFP57 RUVBL1 ZNF335 CTNNB1 ZNF256 NFKBIZ UBTF UBN1 BCLAF1 CBX3 ZNF75A CEBPD RAD51 CSDC2 ZNF331 ZNF740 ZBTB7A GTF3C1 CREB5 TAF3 ZNF213 POU3F2 ESR1 SMARCC2 GTF3C2 E2F4 FOXP1 ZNF462 RING1 CREM SMARCB1 EP400 ZNF626 ZNF639 SOX8 TERF2 OVOL3 BHLHE22 SSRP1 ZNF490 FOSL2 ZNF281 ZNF280A HMGXB4 E2F6 VDR SMC3 FANCL POU5F1 ZFY ZNF697 ZNF264 BRD3 TGIF2 IFNA1 DR1 PAX6 ZBTB20 HOXB13 HOXB5 EWSR1 NELFCD ZNF215 MLXIP SMARCD3 KDM4B BRCA1 TEAD4 TFAP2C ONECUT2 CHAF1B CDK6 AFF4 MEN1 ZNF426 RLF NR5A1 ARNT ZBTB18 MYBL2 SMAD5 JARID2 ZNF316 MECOM ATF1 RAD21 RFXAP EHMT2 ZNF2 ZNF34 MTA3 ZSCAN22 MRTFB PSIP1 LIN54 GTF2B HOXA7 AFF1 PRDM6 SRSF3 ZBTB33 ZSCAN16 NRL EPAS1 ZNF217 RPA2 HOXC5 POU2AF1 GLIS2 ELF1 PRDM1 ZNF44 ZNF777 INTS13 MZF1 DUX4 CHD7 ZNF572 PROX1 ZNF134 ATF4 FOXP4 DPF2 NKX2-1 KAT2A PRPF4 XRN2 CTBP2 NRF1 ZNF26 ATF3 HMGB2 NFE2L2 CBX1 RBFOX2 ZNF79 ZNF449 TFEB CEBPG TBXT ZNF554 ZNF573 ZNF22 NFYB ZNF239 MED26 STAT5A ZNF319 LHX2 ZNF205 DLX6 ASXL3 HOXA9 JUNB ARHGAP35 ZNF512B IRF4 CBX8 NR2F1 KDM5B BAHD1 TLE3 ZNF148 SALL3 MAFK TP63 ZMYND11 NFATC1 NONO MCM3 TBL1XR1 ZNF823 BRF1 XBP1 PML U2AF2 KLF4 OLIG2 TFAP2A RBM22 TWIST1 SMAD2 ZNF583 ZBTB21 ARID4A TAL1 AHR STAT1 ZSCAN29 ZSCAN5A PGR SMAD3 SPIN1 BRD4 HLF CHD2 CBX2 ZNF23 HIC1 NR1H2 HNF4A PTTG1 ZNF671 CDC5L DDX21 ARID1A NCOA3 SOX9 ARID3B ETV2 ZBTB11 CBX7 LMO1 IRF8 ZNF169 ISL1 OGT CUX1 SOX4 SS18 ZXDC FOXF1 ZNF501 GABPA BRD9 KMT2C ZNF565 POU2F1 ZNF341 ZNF146 KLF17 ZNF883 RNF2 TEAD1 GATAD2B EOMES PALB2 THRB NR2C2 ZFP91 ZBTB26 ZNF598 JUND MCM5 CASZ1 ZNF891 ZSCAN21 E4F1 HDAC1 ISL2 ZMYM3 IRF1 ZNF473 CSNK2A1 SRSF1 ELF4 EZH2 E2F1 KAT7 ZNF362 OGG1 CRX ZNF354B ZNF266 LIN9 PKNOX1 ETV1 KLF5 ZNF90 TAF1 PYGO2 ZBTB1 HMGB1 INO80 SIX5 ZSCAN30 ZNF580 ZMIZ1 ILK ZNF783 PRDM10 TRIM24 NFKB2 RBM14 TCF7 HDAC3 BAP1 HNRNPUL1 MED12 ZNF398 CXXC5 TBX5 RREB1 ZNF503 WDR5 SFMBT1 ZBTB2 CHD1 CRY2 MITF NFXL1 YAP1 BCL11A ZNF548 ID3 ZNF695 ZXDB ZNF121 MGA ZBTB7B LCORL KLF10 ZNF518A POU2F3 DAXX ZNF468 BACH2 TSC22D4 SRSF7 PHF19 ZNF324 CRY1 MTA1 SMAD1 ZNF589 ZNF101 MBD2 SMARCE1 AGO1 WDHD1 ZNF140 HNF1B EGR1 TCF7L2 ELK1 GATA4 TCF12

Column: Table_1.xlsx-S9-Gene_Ontology_of_genes_found_in_dense_heterochromatin_compared_to_eurchromatin
Genes (1192): CENPQ TMTC2 DIO2 CHMP4A CHST2 FGF20 SGCZ MIA3 MFF ZNF33A BICC1 AMY1A PLSCR4 PSD3 HMSD DDIAS PRR20D MARK1 HHIPL2 MYF6 GOLT1B DIPK2A NCAM2 KHDRBS2 PPP3R2 KANSL1L ANKMY2 SACK1B AMY2B POGLUT2 FRYL RPL7 CASP5 CTSO GJA1 SLC25A27 IPO4 ITGBL1 EMB ZIC1 PCDH15 GRIK2 CCDC185 SLC9A9 MSANTD4 CTH CPNE3 FITM1 REG3A SMPDL3A DDX10 TTR NDUFC2 RECQL CDH10 CWF19L2 SLC26A7 IFNA6 CSTF2T MGST1 CDKN2A CHD1 HPS3 DOK4 CNTN1 OR13C4 HGF TP53BP2 MSANTD3-TMEFF1 MACIR KATNB1 PTP4A1 IL17RA SCYGR8 CCNG1 PRR20B EPHA5 SLITRK1 HACD4 PAK1 CARD16 DAW1 NIPSNAP3B SERPINB2 RASA1 RMDN1 GSTO1 DSC2 CRISP2 OR13C2 GOT2 THRSP GYS2 PALLD TEX10 BTG3 AGFG1 OR13C5 C11orf87 ANKRD42 GREB1L SLC35F2 RSF1 TEX30 ZBBX CLVS2 BAG2 TSHR CPE HMGCLL1 BAAT CGGBP1 NYNRIN PRKACB IFNA16 CACNA2D1 HLTF GDAP1 GRM3 IRS1 TMEM126A SH2D4B SPMIP2 FAT3 SPRY2 TRAPPC8 OR13C8 ETNK1 TDRD6 HNMT FERD3L ELMOD1 NBN PNPT1 AQP7B SEMA3C ZZZ3 CASP12 CCL20 ERICH3 AGR3 SLN SLCO1B1 IFTAP PPP1R21 SPOCK3 RUFY2 C8orf88 IFNA5 FDX1 STON2 TSSK4 H2AJ TNFAIP8 TMEM161B BTG1 YAF2 VEGFC ZNF514 PCM1 KCNIP3 CDH2 GEMIN2 CCDC192 SERINC1 OXNAD1 CAPZA3 ERBB4 TRIM49 LRRC40 DCN PRKD1 TRIM64B CEP128 NALF1 PCDH10 C3orf38 FBXL4 SLC10A4 MGAT2 RUNX1T1 DNER NUBPL CMA1 KHNYN UNC80 MAP2 AKAP6 ARRDC3 SPOPL TGFB2 NAT2 WSB1 DNAI7 IDH1 NEXN GINS3 PBLD ZNF2 SP8 COMMD10 PAM JPH1 GIN1 LIN28B OBI1 SLAIN2 HMCN1 NIPSNAP3A MRPL19 IFNE ANO5 CFAP300 HMMR RDX PUS7L FAM177B CNOT1 OR4A15 LANCL1 OR5D14 ASF1A SDR39U1 CLNS1A SFR1 RAB3GAP2 CCDC90B NDFIP2 DEFB113 KERA FER TMPRSS15 CCER1 RERGL RABGGTB SLITRK6 KCNK12 ZNF451 PPM1L STXBP6 ADGRG3 CYLC2 OLFM3 PP2D1 VCPKMT RTN4 RARS1 NRXN1 PDGFRL TRPS1 TWIST1 PPHLN1 OR4A16 TSPAN19 ZIC4 ERCC5 SNX13 GSTO2 SIRT1 KIF21A ZWINT PIBF1 PIK3C2G SLC7A11 TYR MAP9 SCAF11 PIGK PHYHIPL ZNF189 SOX5 MAGI2 MDP1 MYO16 FLRT2 DBX2 TLR5 SCYGR2 VPS37A COL11A1 RAB39A TRAF6 LRRIQ3 SPAG16 CDH8 CPA3 IFNA8 AP3S1 WDR49 GPR15LG PUS10 POU3F2 DTNA GPR65 RNF125 MAL LRFN5 ADAMTS20 SORCS1 GK3 FBXO9 GTF2A1L FGF14 VCAN CARD18 TRIM43B METTL25 MRPS5 FSHR ATM HSF2 MSH6 PPID CASP4 GNAT3 MYL1 UMAD1 MTAP GCLC NEDD8-MDP1 ELAVL2 C21orf91 TNFSF13B LRRTM3 LRRC72 KCNJ8 SRFBP1 GPR63 DCUN1D5 PHF14 HINT1 MYPN AQP11 SLC7A2 OR11H1 LRRIQ1 ADAMTS19 NOVA1 PGR SLC27A6 EPHA7 SCYGR4 CIDEB FUT9 TRIM77 ALG10 GZMB DSEL GLCCI1 TWF1 CD2AP TRIM64 FANCL MAN1A1 CCDC89 CDH18 GAB2 ST8SIA4 TEC CDKL1 NEMF TM4SF20 ROCK1 PTPN14 TRIM49D2 RABGGTA FOXN3 GUCY1A1 IFNA7 OR13C3 DACH1 TDO2 TFAP2B CRISP1 FOXG1 EGR2 RIPK2 COL17A1 KAT2B G2E3 GRIA2 KCTD14 SLCO1A2 CAVIN4 SLITRK3 TK2 TRPC6 ZNF385D DSG3 OR4S2 KLHDC1 LINGO2 IFNA14 DNASE2B COCH PAPOLG KCTD21 ANKRD13C ATP2B1 SLC44A5 CSMD3 RAG1 IFNA10 CISD1 ETFRF1 DCAF11 RDH10 ATP10B MCM9 GALC THSD7A KCNT2 SMU1 POTEH OR4C6 MINAR2 MEP1A AMY2A PRR20E CYP39A1 TRIM60 PTPRQ SLC15A5 TRDN RIPK3 ALG10B AMY1B EPYC ELOVL5 ADGRG5 CCDC59 LTB4R2 MIPOL1 FUBP1 CD36 EFNA5 SLC16A14 RHAG CASP1 API5 MDGA2 ART4 PRR16 PCF11 MAN2A1 AAMDC GASK1B MMP16 LRRC1 ALDOB TRAPPC6B HTR1F SLC25A16 DRC7 REC8 DTWD2 C4orf46 CECR2 KIFC3 JMJD1C DAZL PTH2R ACADL GTF2A1 NMD3 OR4C16 XKR3 ITPRIP SERPINI2 B4GALT6 BHLHE41 CFHR3 CMTM2 USH2A PTGER3 ITGB8 CPB1 ADGRF5 CDH7 RNF20 ABCB5 CUL5 PGAP4 TRPA1 LDHB B3GALNT1 C1GALT1 MANEA HEATR5A PHTF2 ARHGAP15 PLA2G7 NELL2 WWP1 COXFA4 GYG1 CEP85L ANGPTL5 TMEM117 PRICKLE1 TRIM75 GMPR2 ARHGAP5 SPMIP8 SERPINI1 FBN2 PLCL2 RASSF8 UBE2D1 GNAI1 LIN7A AHR KIAA1586 OCIAD2 PIP4P2 BIVM LHCGR SERPINB8 SEMA3A TYW3 SCYGR3 HSD17B4 UFL1 SCYGR5 DSG2 FAHD2A ESRRG FOXA1 MSR1 CCDC179 REDIC1 ACO1 FPGT-TNNI3K TINAG ZC3H12C ZDHHC2 PTCHD4 DEFB110 SEMA3E SSTR1 ACSS3 C11orf65 NRIP1 TAF1L CNBD1 RPS29 EMC9 PCLO PRCP TENM3 NKAIN2 FNIP2 C6orf141 ZC3H11C ATOH7 PYROXD1 KLHDC2 REL TMEM215 GAB4 KCNH8 CREBZF MGAT4C PDCD10 TNFRSF21 RXFP1 IFNA2 DST SSPN LRRC4C SCFD1 SLC35F1 SLK GRID1 TINF2 SBSPON BPNT1 IFNA17 ARID2 SPATA17 LRR1 GUCY2C C12orf60 TMX3 PTPRC PTPRO ETFDH CNTN5 SCYGR1 PID1 DTD2 PPP1R12A LYPLAL1 USP25 ST8SIA1 SLC44A1 SMIM31 FPGT SMCO3 GCFC2 BRINP3 MMS22L STON1-GTF2A1L GFRAL DLG2 NDUFC2-KCTD14 PKHD1 GLRB MICU3 OR13C9 EDIL3 NEGR1 RNF31 MACC1 MTMR7 ARHGAP42 CCDC178 PRR20A ADGRB3 FBXO33 ACADM LY96 RBM46 PSME1 SEMA6A SI KRAS ACAT1 SRSF11 AGR2 TFAM CIAPIN1 DNAJA1 DSG1 CDH12 AIDA PRKG1 ADGRF1 FAM170A IPMK DHRS1 C8orf89 CCDC85A C1orf53 CNOT7 FBXO36 TUSC3 SLC2A13 MSANTD3 SCYGR6 CAPN2 YAP1 MIOS PLSCR5 NEIL3 AMY1C CKLF-CMTM1 MEP1B NXPH2 DYNC2H1 TENM4 NCOA7 SH3RF1 COX7C WBP11 TPR SLC38A7 MSH4 TBC1D5 HAPLN1 GAS2 GABRB2 DSC3 OR4C46 PLSCR1 NOP9 POLR1F CILK1 ELOC PLPPR1 CRPPA SPATA7 SAMD13 CCNH GUCY1B1 C2CD5 ERP44 SIM1 GRIA4 MTIF2 NRBF2 EYS CXCR4 COQ9 RIGI STRN3 FAM184A MAT2B ABCD2 HK2 RHBDD1 RERG DEFB112 STAU2 TRIM61 FKBP1C SVIP VWDE DYDC1 OTOL1 PTGS2 PANK3 KBTBD3 NOX4 CSNK2A2IP CPNE8 EFHB ARL4A PDC USP33 ST6GALNAC3 ZEB2 DMXL1 SLC17A6 RNF138 IFNA4 AGA TTC8 LHX8 DLC1 CFHR1 DDX60 IAPP HDHD5 AASDHPPT MYF5 OR13D1 EFEMP1 ZC3H11B IFNA21 RRP15 MLLT3 BEND6 BCAT1 CDH11 OTOGL POLR3G LHX9 CFAP20 USP35 SETD6 CTSG MTARC2 IKZF2 SLC12A2 HGSNAT DSG4 ATP6V1G3 CCDC102A DNAJC12 RPS27A PRG4 GABRA6 PPIP5K2 MBLAC2 BROX XPNPEP1 TRIM49C IFNB1 TMEFF1 POGLUT3 ADCY4 RPL36AL IZUMO3 RAPGEF2 TERF1 L2HGDH ANKRD36C ASXL3 FAM181B EFNB2 LRTM3 C8orf48 RAB5A MSMO1 MEF2C IFNA1 OR13F1 AP4S1 ARGLU1 DMAC2L LRRTM4 BEAN1 PSKH2 COL4A4 FANCF POLR2C ZNF654 EML5 CFAP36 MTNR1B CLHC1 CDH5 KCNK10 GPC5 PIKFYVE OSGIN2 IRF9 CDH19 FAM13C LRIT1 SEMA3D COL21A1 PLOD2 RAB23 PCDH17 COL4A3 FTMT FGL1 KLHL2 TOPORS RGR ZAR1 FHL5 TTLL7 LRRC7 SLCO4C1 SLC19A3 UBTFL1 GLYATL3 EPS8 POLE4 POC1B SPHKAP POLE2 TECRL NEDD8 PLEKHA5 LRRK2 DKK1 CCL22 CEP126 INTS4 CMAS IFI44L ARHGDIB OR5D3 GRIN3A POU4F1 MAPRE2 LRRC53 CCSER2 ASCC3 SERPINB10 BORA DISP1 PARP8 CFAP263 FBXL17 GPC6 ALKBH8 CALB1 MIGA1 MIA2 SOS2 DUSP6 GZMH TRIP12 KLHL14 SPX LUM KCTD3 HCRTR2 NAALAD2 LGSN CRB1 GALNT4 APTX REG1B ASB17 RAG2 MRPL50 VWC2L TEKT4 CFHR5 RAB30 GXYLT1 DNAAF2 GRM5 LYRM7 ST6GALNAC5 LIG4 F13B AGTR1 DECR1 METTL21C GPATCH2 ANO6 OR4C11 ERP27 STX17 NAT1 DSC1 CPS1 PGK2 SMC2 CNGB3 TRIM48 IRAK4 MSH2 PTPN21 CFH PROS1 TAF1A DDI1 EML6 EXPH5 NALCN DERA CBLN3 TBC1D32 CHSY3 CCL17 DYDC2 BMP5 NARS2 ARL13B RFTN1 SCYGR7 LRRC69 GCM1 ASIC5 HLX DENND1B TMEM70 TRIM49D1 EIF3H CRISP3 ATP6V0D2 CCDC88A GABRG2 OR4A5 ABCC9 TMEM192 KLHL32 TPD52L1 NECAB1 B4GALT1 SPTSSB ADD3 ISOC1 ASPM TMEM196 CDKN2B CCT8L2 CAPN8 LRIT2 IFNW1 NDUFAF4 CRYZ ANO3 HERC4 TSPAN14 POTEA NDRG4 MMUT MLIP RBM26 SLCO6A1 PROM2 KLHL9 HDDC2 NDUFB6 IARS2 WWC1 CP NRG3 LRAT POC1B-GALNT4 PCK2 CKLF TGM1 ICA1 SCIN PCDH18 CCDC83 ADA2 LRP1B SLC10A2 TFAP2D CWH43 IRAG2 ISL1 CFAP43 HDAC9 SLC30A10 LRRTM1 NEK7 PRPS1L1 LUZP2 ZBTB41 DDX60L APELA NPAT EPRS1 ALX1 ADGRL3 ZRANB2 TSPAN13 EVA1A NPY2R ARL14EPL NXPH1 PABPC4L PTGFR SUSD4 ABCA1 H4C16 CMTM1 CXADR AK5 ZC3H14 PLA2G4A ADO SATB1 FOXN2 DCAF4L2 RPE TRMT9B SLC6A15 ADGRL4 ZNF37A GUCY1A2 ODR4 PDE6H DNAJB4 NFATC4 SGO1 EPHA3 PRXL2A DMRTA1 TENM2 PPP4R3B USB1 TMEM126B SEL1L REG1A NUDCD2 SLC7A13 UBE2W FOCAD CETN3 PRSS54 HNRNPH3 OPN5 PKIB PDGFC HEY2 FABP7 NRL MMP15 ADGRL2 FBLL1 CFHR2 LMNTD1 TMEM121B VRK2 TNNI3K CTNNA3 TPP2 PDGFD SYT10 OR4P4 CBR4 PLSCR2 DUSP10 TET1 KLHL31 ANXA10 RNF217 DEFB114 IFNA13 TACR1 REG3G QTMAN MBL2 GABRA1 CNGB1 PLCZ1 OR4C15 CENPF C1orf115 REEP3 PRR5L LYSMD3 LTB4R RASSF9 MARCHF1 CHODL CFHR4 OR5D13 NTS ANKRD66 AEBP2 RPA3 CFAP58 ADGRG1 MUC19 PNN CX3CL1 THSD7B SORCS3 TRIM43 TMEM64 CCDC102B CDH9 FAM174A KCNB2 CCAR1 TLL1 GAREM1 CDHR1 ARHGAP20 MTUS1 DIS3 CTNNA2 GHITM IFI44 GIPC2 PJA2 PHF3 SLIT3 OCIAD1 SEC23A LOX NOL4 TMEM106B BZW2 PLN ASAH1 ZCRB1 STRAP COL28A1 KLHL1 CSNK2A2 FGG MTARC1 RNPC3 CHORDC1 STON1 DNA2 PDZRN4 TTC17 UBE2E2 NR4A3 MZT1 SLC25A52 HACE1 PSME2 BCHE ZNF319 GPR33 TMEM144 LMO3 PPFIA2 TM9SF1 ADGRF4 BIVM-ERCC5 SYTL2 INVS TZMP1 ADGRV1 PCDH7 TTC6 OTUD6B BCL11A ABHD13 ALG8 NRXN3 ARF6 KCNK2 RCAN2 MGP SOSTDC1 SCYGR10 CLEC14A FBXO11 ACVR2A HECTD1 NYAP2 LVRN PRR20C
